Paper: PMC4914292
Source: Rummagene, which extracts columns of genes from supplementary tables. Genes are given as human symbols even where the study used another organism, and not in the table's order.

Column: oncotarget-07-12386.nxml--Unnamed_4
Caption: that NOTUM mRNA expression highly correlated (correlation ≥ 0.64) with AXIN2 mRNA expression (Table **1A**)  AXIN2 correlated genesGeneAXIN2NOTUMLOC283859SP5ASCL2PATZ1ZNRF3RNF43SNTB1LOC100130468
Genes (8): ASCL2, AXIN2, NOTUM, PATZ1, RNF43, SNTB1, SP5, ZNRF3
